Paper: PMC5763576
Source: Rummagene, which extracts columns of genes from supplementary tables. Genes are given as human symbols even where the study used another organism, and not in the table's order.

Column: 13287_2017_740_MOESM1_ESM.docx-0-Antigen
Caption: differentiate into osteogenic and adipogenic lineages. Samples from all donors expressed the surface antigens CD**1**  Surface antigen expression of the MSCs. All cells (n = 6) expressed typical surface antigens of MSCs. In distinction to ISCT minimal criteria, MSCs expressed variable levels of HLA-DR antigen. (DOCX 13 kb)
Genes (10): CD19, ITGB1, NT5E, CD34, PTPRC, CD44, THY1, CD14, ANPEP, ITGA5
